Paper: PMC12071244
Source: Rummagene, which extracts columns of genes from supplementary tables. Genes are given as human symbols even where the study used another organism, and not in the table's order.

Column: ijms-26-04194.nxml-Table_1-Gene_Sets_Used
Genes (6): C2 C3 C4A C5 C6 C7

Column: ijms-26-04194.nxml-Table_3-Gene_ID
Genes (10): ARRB1 CEBPZ COL1A2 COL4A5 CTBP1 CTBP2 GAPDH MED10 PAWR RPS3A
